Paper: PMC2639349
Gene lists read by software from the paper's tables and supplementary files (Rummagene). Names were converted to human gene symbols, whatever the organism studied; row order is not kept.

Column: 1471-2350-10-6.nxml--Gene_s
Caption: the bulk of these SNPs were associated with a single phenotype once (n = 49,**3**)  Top repeated occurrences from 52,554 unique SNPs among 56,411 SNP-phenotype associationsAPOE/APOC clusterPSRC1 (near CELSR2, SORT1)APOBLPLGCKRPPARGMHC locus (C6orf10)MHC locus (BTNL2)TCF7L2IL23RFTOCELSR2 (near SORT1, PSRC1)HHEXSLC30A8GABRG3RAPGEF1Intergenic (near APO cluster, BUD13)PIGUSPAG16
Genes (13): APOB, FTO, GABRG3, GCKR, HHEX, IL23R, LPL, PIGU, PPARG, RAPGEF1, SLC30A8, SPAG16, TCF7L2
